Source: Rummagene, which extracts columns of genes from supplementary tables. Genes are given as human symbols even where the study used another organism, and not in the table's order.

Genes (9): AHCTF1 DDX19A GLE1 NDC1 NUP107 NUP133 NUP153 NUP155 NUP62
Column: v1.xml-Table_2-Gene_Symbol

Genes (6): NUP155 NUP160 NUP188 NUP205 NUP210 NUP214
Column: v1.xml-Table_2-Gene_Symbol_1

Genes (8): NUP214 NUP35 NUP37 NUP43 NUP50 NUP54 NUP85 NUP88
Column: v1.xml-Table_2-Gene_Symbol_2

Genes (9): NUP58 NUP88 NUP93 NUP98 POM121 RAE1 RANBP2 SEC13 SEH1L
Column: v1.xml-Table_2-Gene_Symbol_3

Paper: PMC6298606
